Gene lists read by software from the paper's tables and supplementary files (Rummagene). Names were converted to human gene symbols, whatever the organism studied; row order is not kept.

Genes (8): AKR1C3 PTCH1 ACTB SLC2A1 GLI1 HK2 LDHA HIP1
Column: 10238_2025_Article_1619.nxml-Table_2-Symbol

Genes (12): GLI1 SLC2A1 CEBPA HK2 YY1 ATF4 LDHA PTCH1 PKM ACTB HIP1 AKR1C3
Column: 10238_2025_Article_1619.nxml-Table_3-Target

Paper: PMC11954848
